Paper: PMC10345098
Source: Rummagene, which extracts columns of genes from supplementary tables. Genes are given as human symbols even where the study used another organism, and not in the table's order.

Column: 41467_2023_39577_MOESM1_ESM.pdf-0-Nuclear_Receptor
Caption: 48 members of this transcription factor family as Halo-Tag fusions in HEK293T cells (Fig. **1**)  Supplementary Information
Genes (37): ESR1, ESRRA, ESRRB, ESRRG, HNF4A, HNF4G, NR0B1, NR1D1, NR1D2, NR1H2, NR1H3, NR1H4, NR1I2, NR1I3, NR2C1, NR2C2, NR2E1, NR2E3, NR2F1, NR2F2, NR2F6, NR3C1, NR3C2, NR4A1, NR4A2, NR4A3, NR5A1, NR5A2, PGR, PLAAT4, PPARA, PPARD, PPARG, RARA, RARB, RARG, RORB

Column: 41467_2023_39577_MOESM1_ESM.pdf-1-RORC
Caption: 48 members of this transcription factor family as Halo-Tag fusions in HEK293T cells (Fig. **1**)  Supplementary Information
Genes (6): ROR1, RXRA, RXRB, RXRG, THRB, VDR
